Paper: PMC9051092
Gene lists read by software from the paper's tables and supplementary files (Rummagene). Names were converted to human gene symbols, whatever the organism studied; row order is not kept.

Column: 41467_2022_29946_MOESM4_ESM.xlsx-All_proteins-Unnamed_1
Caption: sensor is STING, which triggers inflammation downstream of multiple cytoplasmic nucleic acid sensors including cGAS**1**  Supplementary Data 1
Genes (941): ECH1, CHMP5, RPS7, ANXA5, HMGA1, DDX51, CEP43, AATF, GPI, POLR2C, PPIE, ILF3, BZW1, DKC1, FEN1, MPRIP, RPLP0, HNRNPA0, TWF1, MTA1, DHX16, RBM4, EIF3L, SUPT6H, EPB41L2, FBL, PSMB3, RACK1, PELP1, YWHAH, CCAR2, MRTO4, PHB1, IK, SEC16A, MDC1, PRPF19, LSM8, NUP42, POLDIP3, MYH14, PRC1, DHX33, NDC1, BAZ1A, PLK1, NUP155, SNRNP200, TPR, CAPZB, VDAC2, UBTF, STOML2, POLR2J3, RRP36, NEK1, EWSR1, GLO1, YBX1, GTF3C5, UBE2D2, CUX1, CLTC, RPL19, LYN, ALKBH5, NUP107, JUP, NOLC1, SMC1A, BUB3, RPL36, PSMA6, SCAF11, CWC22, UTP11, EEF2, SLX9, SNRPA, HSPE1, SLC27A4, GPKOW, SNRPE, RCC1, SFPQ, EIF2S3, MACROH2A2, PA2G4, RRP7A, DNTTIP2, TUBB, SMNDC1, AKAP8, TBP, MB21D2, ACLY, YWHAG, SNW1, DYNLL1, ACTR3, CDKN2AIP, MYO1B, ATP5F1A, PSRC1, PLS3, SMCHD1, KHDRBS1, SMARCB1, RRP12, PUF60, SQSTM1, RBM42, NOL11, MRPL17, FAM120A, POM121C, PPIA, CCT2, RPS8, RPS5, NCBP1, SLC25A6, NSA2, RPL7, SAFB, HSPA1B, RPS10, MDH2, EEF1B2, CALM2, LSM12, TPX2, U2AF2, CDC5L, HSPA9, VDAC1, LEMD2, PABPN1, NOP56, ZC3HAV1, HSPD1, DDX49, RPL23, ACTL6A, RPL38, RPF2, SYNCRIP, IMPDH2, EIF6, HP1BP3, THOC6, ZNF512, RUVBL1, PDCD11, GNL2, ARPC2, RAVER1, PDS5B, LBR, H1-2, NOP14, EIF3B, EEF1G, LDHA, FSAF1, RPL15, SLC25A5, TFAM, RPL22, CAD, PRPF3, HEATR1, ATP5PO, CTTN, RAP1B, NUP62, SEC13, GNAI2, SRSF9, RPRD1B, ATP5F1C, AAAS, SNU13, NUP85, ACTR1A, PARN, NUP35, RPS27, NUP54, SF3A3, RRP1B, UBP1, VCP, SERPINB12, PPIL1, XRN2, RPL24, HNRNPK, LRPPRC, HNRNPF, S100A7, ESF1, AZGP1, MAP9, PDIA3, PCBP1, PRPF8, RANGAP1, CCDC137, AURKA, PPIL3, MRPL39, DHX30, SMC4, CALR, MPHOSPH10, ADAR, RPA3, RACGAP1, MACROH2A1, UTP15, RBM22, SAFB2, HSPB1, UBA1, PIP, CCT4, YES1, EXOSC8, NHP2, MKI67, DHX8, WDR6, PRPF40A, SSBP1, SRPRB, CBX5, CHAF1A, DR1, ALYREF, HSP90AB1, PRPF6, DBN1, TLN1, RPL14, ACTG1, RPL35A, EIF4A1, KPNB1, RPLP1, POLR2B, CSE1L, PPP1R12A, CCT7, PKM, CKMT1A, PAICS, SDCBP, ATP5MF-PTCD1, GAR1, MRE11, RPL27, EDC4, SNRNP70, RPL13, HNRNPM, DDX47, TGM3, EFTUD2, ACTR2, RPL18, RAN, RNH1, ERLIN2, MDH1, TP53BP1, CPSF1, MRPL50, HTRA2, NOC3L, PEBP1, KIF23, RPS3, CDCA8, DHX9, CCT3, NUMA1, CTPS1, SF3B3, H1-4, PLRG1, MFGE8, PSIP1, ZNF644, DCTN2, RPN2, SND1, RPS25, UTP6, STAU2, LRRC59, DMAP1, CCT8, P4HB, TCERG1, NUDT21, HNRNPH2, RING1, HSPA8, NACA, MYO1D, G3BP2, BAZ1B, EFHD2, LUZP1, GOT2, RBBP5, CCT5, GAPDH, RPL11, LTF, EZR, STAU1, HNRNPR, PRDX1, XPO1, TRIM28, ARPC4-TTLL3, HNRNPAB, PRPF31, PSMD11, IRS4, RCN1, TRIM27, TPI1, WTAP, KHSRP, CS, FIP1L1, UBAP2L, RBBP6, PNP, RBM25, HADHA, YLPM1, CDH2, NTPCR, TXNL4A, TARDBP, MTA2, PHIP, VCL, NUDT16L1, CSTA, TUBB4B, WDR75, KRT6B, HSD17B10, CFAP410, NUP43, PTPN13, SMARCA5, SMARCA4, GLIPR2, PSMA3, TUFM, ATP1A1, DSC3, ABCF1, PSMD3, ATRX, SF3A2, ACTN4, POF1B, WDR12, PRPF4, AP2A1, TMEM33, EIF2S2, ZMYM3, SUZ12, NEFL, WDR46, PSME3, BAZ2A, SUPT16H, DDX1, NONO, NKRF, UPF3B, ZC2HC1A, NUP160, U2SURP, CBX1, EPB41L3, MPG, GNG12, CBX3, AHCTF1, SRCAP, HADHB, NOL6, CHMP4B, CBX8, SEC61A1, PPP2CB, RPL17, FXR1, EPB41, CORO1C, CHTOP, POLR2A, EXOSC6, SMC6, H2AZ2, MAP4, KPRP, GTPBP4, SMU1, ESS2, EEF1D, YWHAE, YEATS4, HNRNPH1, SMC2, PREB, THOC3, SPEN, PSMA7, CSTF3, FTSJ1, KIF5B, THOC7, RPS6, YWHAZ, MYL12A, SUB1, POLR1A, TCP1, WDR43, RFC4, TERF2, ZFR, DNAJC8, DDX6, MYH9, EHMT1, RBM15, ARPC5L, COPA, ZNF638, CADM1, BMS1, FABP5, ATP5MK, TXLNA, GNAS, HPRT1, TRIM33, RPL6, CTNNA1, RPL35, SRSF7, CRNKL1, TMEM214, RUVBL2, NGDN, PNN, RBM8A, SEH1L, HNRNPL, PTGES3, PML, RPL31, PTBP1, UPF1, NAA50, POLR1G, RPA2, ARL6IP4, ELAVL1, ABCD3, RPS20, TBK1, DDX17, FXR2, SON, POLR1C, SRSF3, PRMT5, SLC25A4, UBAC2, KIFC1, MCM6, IARS1, ATAD3A, TBL3, HNRNPUL2, H2AC20, TSLIG3A, SPTAN1, YY1, UBE2N, STRAP, BCLAF1, CALML5, RANBP2, HSPA4, TUBA1B, TRA2A, RPS17, NUSAP1, MIF, NOP2, RPS26, RSL1D1, PUM3, APEX1, HSP90B1, TMPO, PCNA, RPS13, RPS4X, RBM14, RARS1, HSPA5, TAF6, ANP32B, PPP2R1A, PSMA5, ATP5F1B, RAD23B, SNRPD2, ALOX12B, DECR2, PURA, SNRPD1, SSRP1, PCMT1, POLE3, FAF2, UTP14A, RPL27A, LONP1, PTMA, HCFC1, ATP2A2, CFL1, NOP58, TRAP1, UMPS, TNPO1, CCDC86, PGK1, POLR1F, DDX56, API5, DEK, TAF15, HOMER1, RANBP1, RPS3A, CA2, EMD, RBM34, HDAC1, LMNB1, EIF4A3, GNAI3, RBM39, DRG1, HNRNPD, GNL3, NUP153, RALY, SPTBN1, PPP1R9B, NAV1, FLOT1, CKAP2, SRP9, SF3B6, RRS1, RAI14, USP10, SLC25A1, RPL18A, ACIN1, PDCD2L, RPS18, ILF2, GSDMA, UBC, SF3B1, DPM1, BOP1, SART1, RBM28, PSMC6, GSTP1, SAMD1, KRR1, MYO1C, KPNA3, NAP1L1, MRPL11, MAP7, DDX52, CKB, RPL30, BRD2, SMARCC2, ARG1, DAP3, CENPV, PDCD6IP, HNRNPC, RPS19, LDHB, YWHAQ, DSP, NOC4L, MRPS7, DNAJA2, SNAP23, ECM1, TCOF1, DDX27, TIMM13, CSTF2, NPM1, HDAC2, SLC25A10, PCBP2, RPN1, SRSF10, GRWD1, SRRM2, THOC2, TP53, CALD1, RAD21, SMARCA1, YTHDF2, CEBPZ, RBMX, ERH, CIRBP, ZC3H11A, USP39, PGAM5, AURKB, HNRNPA2B1, PKP1, DDX5, CAP1, YWHAB, DDX21, SNRPN, SAP18, RCL1, LMNB2, SRRT, NKAP, CHAF1B, SPECC1L, PSAT1, ZC3H14, EXOSC4, ENO1, NIFK, EMG1, BAG2, BYSL, GDI2, PHGDH, PPP1CA, EIF4G1, IGF2BP1, RPS19BP1, PSPC1, H3C15, ISY1, GTF2I, NUP98, RTRAF, PSMC2, IGF2BP3, TMOD3, SF3B4, RPS16, C1orf35, PDZD11, PFN1, RPS21, LETMD1, INTS4, CREB1, SF3B2, CAPRIN1, WIZ, TUBB2B, POGZ, LSM3, PPIB, ASH2L, DDX23, TMEM43, PES1, SUPT5H, CANX, TGM1, RPL28, SOD1, MYH10, CCT6A, CGN, NXF1, DSG1, BANF1, TOP2A, MARK2, NAT10, G3BP1, RPA1, SP1, AIFM1, BACC1, MTHFD1, UTP20, SURF4, SNRPA1, STAG2, YBX3, GTF3C3, FUBP3, ACAT1, RPS2, ST13, DNAJA3, NUCLEOLIN, RBBP4, ETFA, PPP1CC, HNRNPA1, TJP1, LAS1L, XRCC6, RPS12, PLEC, DAZAP1, RPL4, RPUSD3, SLTM, LIG3, SLC25A11, TOP1, SET, PRDX2, MYBBP1A, HSP90AA1, SMC3, MAP7D2, LMNA, INTS3, THRAP3, NOC2L, RPRD1A, ATXN2L, EIF4H, KIF22, EBNA1BP2, FLNB, HNRNPH3, H1-10, ALDOA, TAGLN2, RPL10, SNRPD3, MSH2, RIF1, RBM10, DSG2, RPL21, VIM, NUFIP2, IPO5, PPIH, H2BC15, FLNA, FTSJ3, SNRPF, PHB2, SNRNP40, CASP14, MRPL49, RPS11, TRA2B, DHX15, RPRD2, RSF1, RPS15A, NCOA5, HACD3, PFKL, IDE, BAIAP2, COLGALT1, RTCB, GPATCH4, NOP16, ZC3H18, STIP1, PRDX6, EIF2S1, RRP9, ATAD3B, GART, RPS9, ZNF326, SF3A1, TOP2B, HSD17B4, PRKDC, WDR3, DCD, RPLP2, HMGN5, DNAJA1, SCAF4, CTNNB1, PARP1, DNAJB1, FECH, RPL13A, MTPAP, DDX18, UTP18, CAPZA1, DSC1, HNRNPDL, PPIL2, WDR36, VAPB, UTP4, SRSF1, SUGP2, ACAD11, PABPC4, RPL9, ZBTB10, HSPA4L, EXOSC2, THOC1, H4C1, LSM2, WDR18, TIMP3, SHMT2, NUP133, TKT, SF1, GLG1, NUP205, SCML2, RPSA, MKRN2, DNAJB6, RPL12, RPL10A, RPL3, GANAB, CKAP4, DDB1, USP21, MECP2, UHRF1, ANP32E, RPL7L1, RRP15, RPL7A, DDX3X, DDX41, GNB2, CUL4B, XRCC5, PGAM1, LUC7L3, SSB, STING1, FLOT2, AHCY, BCAS2, DDX54, RPL23A, C1QBP, VRK1, PDIA6, PSMD13, SLC25A22, LSM5, RAD50, GNB1, EIF5A, ATAD2, DDX39B, KAT7, MAGOHB, CHD4, RFC2, MATR3, RPS14, PSMC3, SLC25A13, DCAF13, HNRNPUL1, FKBP4, MYL6, EIF2AK2, DDX42, PRP4K, SARNP, FUS, KPNA2, IMMT, PABPC1, TXN, PWP2, CAT, HNRNPU, ARF4, HMGN1, LIMA1, NUP214, NUP93, HNRNPA3, SERBP1, IBA57, RPS24, KPNA6, ANXA2

Column: 41467_2022_29946_MOESM4_ESM.xlsx-ER_proteins-Unnamed_1
Caption: sensor is STING, which triggers inflammation downstream of multiple cytoplasmic nucleic acid sensors including cGAS**1**  Supplementary Data 1
Genes (67): HACD3, SYNCRIP, RPL4, RPN1, VCP, RPL21, SDCBP, RPL6, KPNB1, POM121C, RRS1, RPS3, RPL13, SRPRB, P4HB, STING1, CDH2, PDIA6, LBR, ERLIN2, PDCD6IP, DNAJA1, TMEM214, EIF5A, SEC13, RPLP0, CANX, SEC16A, TMEM33, RPS6, SRP9, RPS26, HSP90B1, PUM3, HADHB, LRRC59, CAT, STAU2, HNRNPR, HSPD1, DPM1, PPIB, HSPA5, SURF4, RPL18, ELAVL1, RPL24, CALR, FAF2, PML, EMD, COLGALT1, PDIA3, S100A7, TMEM43, RPN2, SQSTM1, PREB, RPS8, UBC, RTCB, CKAP4, RCN1, UTP15, RPL27, SLC27A4, RPS3A

Column: 41467_2022_29946_MOESM4_ESM.xlsx-Golgi_proteins-Unnamed_1
Caption: sensor is STING, which triggers inflammation downstream of multiple cytoplasmic nucleic acid sensors including cGAS**1**  Supplementary Data 1
Genes (33): GLIPR2, GNAS, PDIA6, SRCAP, PREB, TCP1, NUMA1, SEC16A, DDX54, LYN, SEC13, GLG1, RPS12, STING1, CTTN, STIP1, AP2A1, AATF, CLTC, CAT, TMEM43, ARF4, AKAP8, PPIL2, ALKBH5, TMEM214, CUX1, CALR, P4HB, GDI2, COPA, HSPD1, GNAI3
